Paper: PMC11142601
Gene lists read by software from the paper's tables and supplementary files (Rummagene). Names were converted to human gene symbols, whatever the organism studied; row order is not kept.

Column: pone.0300446.s001.docx-0-Gene_name; pone.0300446.s001.docx-3-
Genes (23): XPO6, IPO11, IPO8, TNPO1, IPO7, KPNA5, KPNA3, TNPO3, XPOT, TNPO2, IPO9, XPO5, KPNA7, XPO7, XPO4, KPNA2, KPNA6, KPNB1, KPNA4, KPNA1, IPO5, IPO13, IPO4

Column: pone.0300446.s001.docx-4-; pone.0300446.s001.docx-7-
Genes (22): XPO7, IPO11, IPO13, XPOT, IPO5, IPO4, XPO6, IPO9, KPNA6, IPO7, TNPO3, TNPO1, IPO8, KPNA5, TNPO2, KPNA4, XPO5, XPO4, KPNA3, KPNA2, KPNA7, KPNA1

Column: pone.0300446.s001.docx-5-
Genes (19): TNPO1, KPNA2, KPNA1, KPNA6, IPO7, KPNA5, KPNA7, IPO4, IPO5, XPO6, XPO7, TNPO2, KPNA3, IPO8, XPOT, XPO4, KPNA4, XPO5, KPNB1

Column: pone.0300446.s001.docx-6-
Genes (21): IPO9, IPO7, IPO13, XPOT, TNPO2, KPNA5, XPO5, KPNA3, XPO6, XPO7, KPNB1, TNPO3, KPNA7, KPNA6, IPO11, IPO8, XPO4, TNPO1, IPO5, KPNA2, KPNA4
